Paper: PMC7329105
Source: Rummagene, which extracts columns of genes from supplementary tables. Genes are given as human symbols even where the study used another organism, and not in the table's order.

Column: pone.0235054.s009.xlsx-AphidOTUtable-SamplingPoint; pone.0235054.s009.xlsx-LadybirdOTUtable-SamplingPoint; pone.0235054.s010.xlsx-Ladybirds_sampled_with_traps_co-Point
Caption: in the (S1 Appendix) as well as detailed individual-level taxonomic data in the file **S1 Data**  Analysed ladybirds with aphid OTU and read information.(XLSX)  Click here for additional data file
Genes (5): SP1, SP2, SP3, SP4, SP5
